Source: Rummagene, which extracts columns of genes from supplementary tables. Genes are given as human symbols even where the study used another organism, and not in the table's order.

Genes (2449): IPCEF1 SMAP2 UPF2 PRKAR2A CD44 GNPDA1 THEMIS2 ATP5F1E ARPP19 TGFB1 MPC2 RPL19 SYTL1 RPS23 POLR2C CCDC90B PITHD1 PLEKHA1 SGTB CCDC66 SERPINB9 AGPAT2 LAMTOR5 EIF4A2 NME4 ASMTL RPL9 CCR6 C3AR1 TMSB10 CD81 XCL1 SMIM3 TULP3 ARHGEF9 EVL YPEL1 TSSC4 LRP10 IL4I1 DDX3Y CTSH ILF2 CEMIP2 IL1R1 KRCC1 NINJ1 SMC4 SCAND1 CUL9 TRMT112 NUDT1 RNASEK ARL4A FKBP4 RTKN2 SAMSN1 LAMP1 NDUFB10 PKM GBP4 PSMD4 PRKAG2 IFT25 RBCK1 BTN3A1 HACD3 CA5B RPL32 TUBA1B OSBPL5 SCAMP2 RSRC2 ADGRE5 ICAM3 ENSA NELL2 SLC27A2 DBNL NAA50 IL12RB2 EID1 RPS3A RHOH DAD1 SIGIRR UBE2G2 FERMT3 TTC14 OSER1 AFAP1L2 CTSC TNIP1 TSPAN32 GYG1 FAS PEX3 PAXX GALNT3 CCDC107 SH3BP5 HERC2 NR1H2 SLC1A5 NCOA7 TRPC4AP LY6E ALDOA PTPRC RASGEF1A POLR1F KLRB1 CCL20 JOSD2 IKZF3 ATP5PF PGM2L1 ISOC1 TNFRSF1B PDCD10 THEM4 IAH1 INPP5F DNAJB1 TMEM141 GLRX TBC1D10C RNF19A CACYBP CMIP SPOCK2 HSPA8 FAM111A OLR1 HNRNPLL GRB2 CCDC167 IVNS1ABP MT-ND5 GNB2 DDB2 NDUFA3 IFNG COL9A2 TFRC BIRC3 EDF1 HPGD PKIA TYMP SEC61B H2AC11 GRAMD1B FOSB HERPUD2 IFI35 PDE4B MT2A PRDM2 NFKBIA RHNO1 PYURF GLIPR2 TULP4 SYNE1 LDHB ATP6V0C STK17A SELL ARPC5 IER3 FCER1G FBXO32 CMTM7 BAZ1B HBP1 RHOA SARAF IFITM3 AGPAT5 PRKCB OGFRL1 ZNF831 CCSER2 GNG2 PPIF TLN1 EIF2AK1 KMT2A TOX EGLN1 GPR35 UBA1 SMC5 IRF2BP2 CBX5 THAP7 ARFGAP3 APP DHRS7 CRYBG1 DYNLT1 A1BG CYTH1 GYPC P2RY10 ELAPOR1 HOXB2 NELFCD UTY LRRFIP1 PGK1 MT-CO3 LRRC41 FGFR1OP2 TRIM22 PIN1 EOLA1 BCL2 HLA-DQA1 PTK2B ACADVL SAMD3 PRPS1 ZNF292 C12orf57 AIP METTL8 STT3B LNPEP ST8SIA1 PDPK1 CRADD OTULIN CLSTN3 DR1 LUZP1 LAPTM4A GNG4 IFI6 PSMB6 CYBA CENPC UQCRH C1orf162 TMX4 RASGRP2 H3-3A IKZF2 COX7A2L PDE7A TMEM243 FRMD4B B3GNT2 PTRHD1 RPL27A KIF5B NABP1 PNRC1 RPL28 SS18 PBXIP1 CXCL13 NFKB2 GADD45B PSME2 CYCS ADTRP SLC71A1 EMD ETS1 B4GALT1 PTGR3 MRPL52 KDM5B BLVRA PMCH MRPS34 SLC25A33 TOPORS CISD3 ENO1 MRPL47 PRDX3 RAB4A SETD2 SRSF4 UBE2B PON3 ASXL1 ERAP2 MYH9 ZNF683 DDIT4 UBE2I ITM2C PPP1R12A RPL35 DUT PPP1R2 ETF1 DUSP1 CLK3 SS18L2 RESF1 CORO1B RGS19 LAPTM5 LPCAT1 OAZ1 EHD4 LEF1 SRSF11 H1-4 ATF5 TXNDC11 SLC25A6 SNU13 AOAH GAPDH RPS16 RIN3 DNAJC1 KMT5C CCR7 SDF4 HSPA13 RAB1A EBP SSH2 GRAMD1A CNST GSDMD KAT7 TMEM14A CLEC2B CCL3 PTP4A2 TRMO AKAP5 CD4 PLIN2 NCBP2AS2 TCF7 RAB33A TSEN54 TTC16 GALNT11 DGUOK AREG RBBP6 PTP4A3 TYMS ATP5IF1 MTFP1 EIF2AK2 XPO4 CDK5RAP1 SNAI3 APEH KLF13 CAMK4 CRTC3 IFITM1 BTN2A2 HLA-DRB5 UBE2Z MTHFD1L VSIR ARID5A STAT3 DUSP11 CHD2 HAPLN3 DUSP10 MT-CO1 ARRDC3 GPR65 SLC38A1 CD52 CORO1A DDX24 EFHD2 PJA2 MFHAS1 MPC1 PRKCQ SDHA CIRBP RPL37A EPHA4 CCR8 WSB1 COPZ1 BET1L HLA-DRA CCNL1 FXYD5 LITAF IL18R1 NASP SCCPDH ADAM28 SMARCA5 TC2N ADAM10 CDC42SE1 SAR1A CKS2 ADPRS LDLR GALNT2 CMTM6 WBP2 TUBB2A NFKBIZ ANK3 PPM1M MFNG NRDC ARPC5L ZC3H12A NGDN RAB3GAP1 GTF2B CTSL GABARAPL1 PDE4A PHF19 NR4A3 EMB CDK16 SPON2 PTGER2 MAT2B INO80E H3C2 SOCS3 RPS9 SOX4 ZPR1 DCPS LHFPL6 EXOSC9 ITGAM NAP1L1 C1QC RYBP JUND KHDC4 PDRG1 TNFRSF18 IFITM2 PTGES3 POR PRDX1 TMEM160 EMC6 TRIM69 ABLIM1 PRNP CRBN RPL27 PTP4A1 INPP5D HSPD1 HSPA1B CTSA FGL2 SDHC GADD45A ELF1 LAIR2 LBH RPL29 ASCL2 RBKS PSMD13 PNN ETFB PIK3AP1 PFDN5 S1PR4 EZH2 RAN IWS1 CALM3 HMGN3 GOLGA8B MCL1 APBB1IP ETV7 CD3D TLE4 IER2 NDUFA12 HAUS3 PGRMC2 UPP1 S1PR5 SUN2 CCL5 ATG2A BTN3A2 RPL8 EOMES YY1 EML4 PDCD6 BIN1 RBPJ TMEM106C RCBTB2 MZB1 CCNDBP1 RNF149 NPIPB5 KAT6B COX8A YEATS4 MDFIC HMGN2 NUP98 WDR33 IL1R2 HSD17B10 TIMMDC1 HCLS1 HMOX1 FGR NBDY DIP2A FYB1 LYZ KIF3B MAGEH1 VCAM1 S1PR1 UQCR10 TRA2A TBC1D1 TAP1 RPL10A RPIA TMED4 SIRT2 TNIK CENPX TMX1 CCDC174 ILF3 IMMT SH3KBP1 PABIR3 ZFP36L1 MGAT1 DNTTIP2 DCTN6 RPL14 EED PRKCH NIPSNAP1 NEU1 HADHA ERICH1 DYNLRB1 ID3 PGAM1 CD69 AP2M1 CITED2 RLF HNRNPA3 PARVG ICAM2 SIVA1 KLF2 GPR132 NDUFS6 TNFSF8 RNASET2 HLA-DPA1 UQCRFS1 PEBP1 MAGED2 ADAM19 CCR4 ASXL2 PAF1 SELENOT RNF167 JMJD1C JARID2 CASP3 TMEM245 HDAC7 SMCO4 RNF145 NDUFS7 FOXP1 CYLD SF3B4 CNTRL PYHIN1 CCT6A RASGEF1B SEC23B FLT3LG HNRNPDL UGCG SERINC1 CLTB C1QA ICOS MED4 BTG2 G0S2 STARD7 SAT1 CD247 MED15 SLC7A6 EPHB6 PPIA CHMP5 CD83 MT-ND1 POLR2K MRPS21 NCOR1 FBLN7 ZNF410 IRF4 TAOK3 PIK3R1 MTHFD2 FCGR2A ZNF282 ARL6IP5 EIF1AY ATP5MK H2AX RHBDD2 RANGAP1 SENP7 DUSP2 PAK2 COG3 USP47 CDKN2A HIVEP1 LTA EIF4EBP1 CD27 DNAJB9 GET3 DPF3 HELB IFRD1 CDC14A RPLP2 LSM2 CHURC1 TNF UBE2K RAB29 MBNL1 BIN2 CD3G POLR3E TRMT10C KPNA2 PNP SREK1IP1 RHOB ZEB2 EPSTI1 AKNA IL7R CMTM3 EOLA2 B2M MECP2 FBXO34 CRTAP DDX6 CMSS1 PITPNC1 SKA2 MORF4L1 TLE5 SMC1A BAX PSMB9 PTMA STMN3 SP140 RASAL3 SERTAD1 GLIPR1 BCAS2 NUTF2 VDAC2 ABHD17A PSMA3 NMRK1 VMA21 PMEPA1 TENT4B TNFRSF14 GTF3C1 NUCB1 B4GALT4 SLC12A6 STAT1 ATRAID MRPL16 LIMA1 APOBEC3F ANP32E ST13 ZNRF1 CERT1 ROMO1 ATF3 PLAGL2 BBLN PARP8 LAMTOR1 SSRP1 AKR1A1 ITPKB APLP2 FAF2 SFI1 LGALS1 WDR74 RPL18 PCF11 RAC2 ACBD6 POLR2H PAFAH1B1 MYADM ZKSCAN1 PPM1G TMA7 THYN1 APH1A ADA2 AHR BST2 CD46 MT-ATP8 MYBL1 NIBAN1 SNRPN RAB1B RPS26 PRXL2C ZBTB32 IRS2 ARF4 LYN RPL26 CSNK1G3 SF1 IL32 ARHGAP18 RAB37 PAM ATP5MC2 CAT IL16 TSTD1 TMEM116 WIPI2 PIP4K2A RPS27 PBX4 ANAPC16 UBB HSPA6 NSD1 CISD2 SMARCA2 LMNA TAX1BP1 ACTG1 STOM CD82 DGKH XRCC1 SERP1 ATM CPT1A PARK7 TNFRSF9 KIAA0825 WDR1 MTSS1 RPL12 LASP1 NOP10 H3-3B RBM39 TIPARP CISH SATB1 LCP1 LYAR PLEK HSPE1 HNRNPAB GK ARHGEF6 RANBP2 GZMK SERPINH1 GRAP2 CCDC93 APRT MIF PNRC2 JAK3 SELENOP H2AC21 GPX4 ETV3 TAGLN2 CTNNAL1 ZBTB38 PTMS RGS2 GOLGB1 ZBTB10 DUSP4 TSHZ2 DLD CDC42EP3 RTCB ARIH2 BCL2L11 RPL21 SUMO1 IFI16 SNRPA SNRPG SEPTIN7 NSMCE3 ATP1B1 TMBIM1 APBA2 FAM107B RBM38 MAN1A2 H2AZ1 TAPBP RPS27L NAP1L4 PERP KLHL6 SQSTM1 UBE2A PPP1CB SNX18 TTN PARP15 MAP4K5 GAS7 KGD4 DNAJB6 USP11 ATP6V0E2 PRDX5 NDFIP1 ST6GALNAC4 PRKACB RBMS1 ARHGDIB ADI1 LENG1 KCNA3 RBM8A PSMA7 CREBZF CCM2 BANP MYOM2 CLU TOMM5 TNFRSF13B CARD16 DNAJB14 GK5 PDLIM2 CKLF SUPT5H MAF INSIG1 LSM6 AQP3 ALG13 FAM184A NFKB1 GUK1 ATAD2 H1-3 VOPP1 KDM2A WBP11 CTNNB1 NOP58 VCP SP110 MIA2 ARAP2 YBX3 WIPF1 PIGX PFDN1 NT5C SRA1 MAL CCDC6 HIKESHI CCR5 ZC3H7A EPC1 FGFBP2 LENG8 CDK17 GTF2I RNF187 RHOG EIF4G2 DBF4 TBPL1 ARLN SELPLG EIF3I KSR2 LGALS3 R3HDM4 FLOT2 DGCR6L TENT2 ANXA11 ATP5F1D GALC SF3B5 PTGDR STAMBP TFPT CCDC47 NUCKS1 MOXD1 PABPC1 C1orf174 SRSF7 TPP1 SEPTIN1 PELI1 PLEKHO1 FIBP PSMD12 ODF2L IDI1 MYL6 LIMD2 ATP5MF VDAC1 ARRB2 TOGARAM1 SIPA1L1 CALM1 ARHGEF1 ZFAND2A GTF3A TARS3 ANKRD36C LMO4 SEMA4A NIN CMC1 PLAAT4 ACAP1 TGIF1 REEP5 CCL4L2 GPCPD1 PSMD8 ACYP1 NDUFS5 AHI1 CLNS1A ATG12 CNIH1 MSI2 GMFB VDR SFXN1 GPR183 CSK CELF2 PCMT1 HNRNPR DDX21 HACD1 DHX36 FXYD2 NFATC1 HMGB2 CUTA NCF1 MAST4 ABI1 CAMK2G TXK AKTIP MYCBP2 MAP1LC3A CLIC1 SLC16A7 ZC3H8 FKBP1A SDS MRPL55 COX5A ARHGAP45 AGTPBP1 PCBP2 LPAR6 ATP5MC1 GZMA UPF3B DBI SRPK2 H4C3 CHN1 PHPT1 AZIN1 ATOX1 DYNC1I2 ENC1 NUP58 BASP1 ST3GAL1 TOR2A KLF3 STMP1 TAGAP NKG7 CPNE7 B3GAT3 SKIL ORAI2 TASL GLUD1 KDM5D STAT5B CD53 PHF6 SLA GGA2 JUNB PDLIM1 RPS2 MAPK1IP1L TFDP2 BATF TM9SF1 MATK RCSD1 C6orf62 TCAF2 RPL23A CD200 CAPZB SYTL3 GIMAP2 ATP5MJ APOBEC3C SURF2 TMPO KLRF1 CLDND1 HINT1 RAMAC RSF1 EIF1 TSPO CD8B APOL6 CD5 MLF1 TOM1 ITGAV SIT1 HSBP1 HMGA1 CDK2AP2 EPAS1 SLC3A2 ODC1 GORASP2 ADRB2 SLAMF6 HDAC1 SEC11A CLIC3 SNRNP200 SRRM1 SH3TC1 OSBPL3 SCAPER CXCR5 VPS36 SARDH CCT3 FUT8 SUSD3 PSME3IP1 IRAG2 CREB3L2 RPL37 CD300A PPP1CC RPL10 BLOC1S6 KLF10 LDHA SNRPD3 RUNX3 ANXA2R EIF3H YWHAB DNAJC9 KLF9 PMAIP1 ANXA2 GATA3 SLC7A5 HNRNPC RNPC3 LPAR2 NEDD9 YIPF5 NDUFB9 NME2 LMCD1 TANK SLAMF7 HNRNPUL1 MIDEAS IQGAP1 SKI TOP1 EML2 RPL36 VAMP8 SLC5A3 CD68 RPS6 POLD4 NAA60 RPL22L1 RPL30 ELMO1 MAML2 NR4A2 FCGR3A PSMD7 TMCO1 CD200R1 ANTKMT CSRNP1 MRPS31 CD70 SORL1 USP36 ANXA5 LEPROTL1 KLRD1 CLEC2D ARHGAP9 STAMBPL1 GPRIN3 CTBP1 GIMAP4 HIF1A CCDC50 PROK2 GSTP1 POLR1H STK4 LAG3 NDUFA6 HMGB1 CDKN1B DYNLT3 HSP90B1 ORMDL1 USP24 FTH1 ARHGEF3 ZC3H12D BTLA ACTB CD6 CCNI CANX TPT1 CYP51A1 U2SURP MYL12A NSD3 NDUFC1 CST7 TCTN3 RASA1 CCND2 ARID5B FOXO1 NEDD8 FOXP3 EMP3 PDIA6 CYFIP2 TMEM14C SLC2A8 TPI1 SMC3 PTPRN2 RALA EBI3 CXCL8 MTMR6 ESYT2 PPP1R14B NHLRC3 FAM133B GNLY RAC1 H1-2 TERF2IP GNL3 DEK AUTS2 DHCR7 SKAP1 LMNB1 ADAT2 TUT4 ACADM TMSB4X PRDM1 USP3 CYTH4 TPD52L2 BANF1 PFKFB3 HP1BP3 C16orf54 NDUFB3 ARF5 FABP5 ORAI1 ITM2B TOB1 TRAF5 TMCC3 S100A4 RPL17 RCAN3 FLI1 PDCD4 ASPM F5 COXFA4 CCDC69 NANS AKIRIN1 PSMD14 IGSF8 JPT1 BORCS6 SLC2A3 POLB TXN NICOL1 CYC1 ZBTB1 HOPX KIF2A MT-CO2 RSRP1 DPM3 JAK1 CCL3L1 MRFAP1 MEF2A RAB11A SUB1 FPGS GNG5 TMOD3 MT-ND2 FHIT TACC3 CAMK2N1 OSTF1 JAML GPBP1 MLLT3 ID2 LYST IRF1 CHMP1B TEX264 SPG11 NCF4 AGO2 TMBIM6 CD7 RUNX2 ST3GAL5 ANKRD44 RER1 TSPAN5 RBM25 TNFSF14 RIC8A TUBA4A RPS15 TLK1 TUBB SLFN5 PIP5K1B ATP8A1 MICOS10 NUSAP1 SERPINB6 H1-10 CD8A PTPRF GPR141 BACH2 ISG20L2 JOSD1 UBE2D2 KIAA0319L CCDC88C TIPRL CERK ZFAND5 ZC2HC1A ANP32B SRM MAT2A SIRPG MT-CYB DSE MIDN MAP4 RBX1 TTC39C DDX3X TRAPPC2B ITGA4 ORMDL2 UQCR11 TNFAIP3 YWHAQ FLOT1 PLSCR1 NAA38 ATRX DNAJA1 INPP4B PTPRB MYEF2 MPHOSPH8 EGR1 NME3 GPR171 CFLAR ARHGEF7 TRPS1 CIB1 SH2D1A H3C10 NCOR2 APOE SLC25A19 ERP29 ARHGAP15 ARID4B ISCU PAG1 MRPL10 LAIR1 CCND3 BUB3 MT-ND4 KMT2E CDKN2D COX7A2 ARRDC2 FURIN JAKMIP1 MRPS6 UCP2 SELENOK HNRNPU ORMDL3 PPP1CA SEPTIN6 DYNLL1 DOCK8 NDUFS8 RARA APOBEC3H NAB1 MCM5 TMOD1 FCRL6 LRRFIP2 BCLAF1 HNRNPA0 NUCLEOLIN ARL4C RPS12 RPS25 PHLDA2 SYT11 DENND6A TUBA1C RGS1 SRSF3 UQCRC2 HAGH JMJD6 VIPR2 EVA1C PSTPIP2 FAM177A1 OASL ACP5 LPL HPRT1 RNF213 G3BP2 PPP2R2B RNF138 RPS8 RAB30 ZNHIT3 DSTN RBBP7 PTPN12 PDCD1 PIM2 SYNGR2 CEBPB CCT8 CYSLTR1 CD226 GPR174 SC5D ICA1 PAIP2 PLAAT3 TOLLIP RPS3 PPP1R7 LY9 MT-ND4L STAT4 CHD3 LPIN2 SELENOH SMAD7 TSC22D1 NECAP2 IKZF1 POLR2G HSP90AA1 OCIAD1 OCIAD2 ANAPC5 WHRN ITGA5 EIF4E GNA15 HLA-DPB1 MAN2A1 TMEM70 ACOT9 MCUB SLBP MANBA PLEKHB2 RAP2B PRR5L GLUL ANXA6 SEPTIN11 BEX3 ZBP1 UQCRB TSHZ1 GZMH HNRNPH3 CCNG2 GSPT1 RNMT GRK5 POLR3GL ZFP36L2 SH3BGRL3 NFKBIB DENND10 YPEL2 KPNA1 OXNAD1 TNFSF10 RNF5 HS3ST3B1 LUC7L3 RPS20 CD28 JAZF1 RPLP1 H1-5 CDK5RAP3 PTPN11 CCND1 RILPL2 HIPK2 CD9 DNPH1 LSM8 SGK1 HSPA1A NFU1 SEC31A IGFBP3 PSMB5 GEM ADRM1 GBP3 SND1 MSN TBCB IDS ZMAT2 MAP3K8 TNIP2 PMVK HNRNPA2B1 SPTAN1 ZNF331 MICAL1 UAP1 JMY SLC16A1 GNAS HSP90AB1 HBS1L MED10 CCNH GPSM3 CHD9 CRTAM ZNF276 TMEM256 IGFL2 GGT1 CREM TBX21 RPL5 CENPM CAV1 GOLGA4 HTATIP2 NCALD NACA TAF1D CD8B2 RRBP1 TIGIT ADD3 DUSP5 COTL1 SLC1A4 NDRG1 ISG20 PNMA1 NHERF1 CAST YTHDF2 RPS18 MYL6B RFX5 XCL2 CBX3 PSMB8 C21orf91 GSAP IQGAP2 APOBEC3G SSBP4 BCAP31 SCML1 SYNRG PNISR ITK LRBA M6PR TXNIP NR3C1 SHISAL2A TRAF1 PTTG1 MID1IP1 MGAT4A RPS29 TMEM258 NFE2L2 SGMS1 SEC14L1 CARHSP1 BAZ1A TMEM71 SYNE2 KLRG1 PPP1R18 SLC39A10 ATP2B1 ATXN1 CYSTM1 CST3 VANGL1 UBXN4 STARD3NL GNPTAB SLC16A3 RDH10 CDK6 RNF114 HLA-B FCMR IL1B BTG1 MYO1F ADGRG1 ITGB2 ITGB1BP1 PFKL BPGM PDE4D HMGN1 CD58 SOX5 ATP6V0E1 SAR1B NR5A2 SMS RBL2 NR4A1 LIME1 GZMB ZBTB24 RPL7 STMN1 DIS3 TMC6 PPP1R16B NDUFAF3 RPL18A NRBP1 CAPG KXD1 ERN1 SESN1 RAP1B COX17 PHACTR2 GMDS YWHAZ MED30 PRKAR1A HLA-DMA IL10RA SPATA2L LAT PFDN4 PRR13 PSTPIP1 CEBPD PRMT2 RPS21 XRN2 SP140L EIF2S3 STRAP NDUFB7 FLNB SAMD9L FASLG MCM6 PRR7 GALM MPG SRSF6 SLC25A4 SLAMF1 ZYX THADA CELF1 PIM1 SDC4 BCL3 PDE4DIP ZC3HAV1 IL21R NFATC2 AMD1 TNIP3 C1QB PLPP5 SEM1 PSMB3 IGFLR1 ABCG1 SLC25A3 RPL41 PDAP1 PRKX PLK3 MT1E RBM5 TOMM20 DDX27 PRSS23 ANKRD28 FKBP2 ST8SIA4 PSIP1 PLAUR MCM3 PTPN22 NT5C3A FYN IL2RA CNOT2 MAPK1 CHD1 POLR1E IRF2 HAVCR2 EEF2 BSG SLA2 PLEKHF2 RPS14 MT-ND3 XRCC5 HSPB1 AHNAK UBE2J2 RAB11FIP1 EPHX2 CBLB SH3BGRL PPDPF APOC1 TPX2 NDUFB2 CRIP1 SLC25A38 TECR RRAS2 CDKN2C RAB5IF RPL39 SAMHD1 GMFG DYNC1H1 MORF4L2 HCST RPS13 BCAT1 VAMP2 ELOB H2AC6 MCOLN2 SLC39A8 PHF20 EIF1AX FAM3C UHMK1 TAF7 ANXA1 DPP4 DEF6 NDFIP2 TMEM123 SURF4 CNN2 SOD1 SNX5 THBS1 SFT2D1 C1orf35 SPATS2L LTAP1 SDCBP CWC25 GABARAPL2 SLC44A2 STX5 PHF5A BIRC2 ZFP36 NEBL TSC22D3 ST6GAL1 CASP1 RGPD2 PHTF2 RNF130 FLNA KRAS XRCC6 POMP HINT2 SETX UBTF LIPA EREG CSF1 CDV3 BRD2 SMG1 ZAP70 GPAT4 SH2D2A CASP8 SIRAL2 GBP1 KRTCAP2 S100A10 TBC1D8 RAMP1 RECQL OPTN CFAP20 KATNBL1 ANP32A BAG1 WNK1 RPL35A KDM6B PPP2R1A DRAP1 CD48 IL2RB HSPH1 EIF4A3 SNAP47 SLIRP IL9R NDUFB1 SNRNP70 BCL11B PSAP PAPOLA F2R DENND2D KIF21A CASP9 PPP2R5C LCK CD320 EMC7 RPL13 NEK7 RHOC GNA13 WDR83OS S100A6 TRAPPC1 DNMT3A RNF125 LGALS8 CD2 CBX1 CD38 S100A9 SRFBP1 TMF1 TPR EEIG1 ABRACL THEMIS PLAC8 RPL34 MRPL51 RGL4 FBXW5 YPEL5 ZRANB2 FHIP2A GZMM RPS19BP1 CASP4 S100A8 RALGDS ADSL UBE2S THRAP3 USP12 ADK PXN PER1 EPB41 PIKFYVE UBC SLC25A13 FNBP1 UBE2E3 HNRNPA1 COMMD8 FKBP5 CCDC85B MPZL3 TSC22D4 NUCB2 SYAP1 ELL2 ATP5MC3 CLN8 DZIP3 PTPN7 TNFSF9 TNFRSF4 APMAP RAD21 TPM3 BHLHE40 APOBEC3D FUS CTSB DOK2 MORC3 TNFRSF25 ZMYM2 WBP1 SOD2 COXFA4L3 C12orf75 ENPP4 TP53INP1 TESC PSMD5 PTPN13 HLA-DMB TALDO1 TRAF3IP3 CAP1 UBE2L6 CNPY3 DDX17 EAPP SESN3 PATL2 FOSL2 XBP1 IL18RAP TIMM23 SRI SPN CALR MEAF6 CNOT6L CDKN1A CTR9 MS4A1 MT-ND6 TOX2 SERP2 CCDC141 SH3BP1 ETS2 RIPOR2 RNF166 GADD45G SRSF2 PPIB RAP1GAP2 CES1 VIM CD74 PTPN6 TBCC TDG BCAS4 ISG15 IL6ST TENT5C MLEC NLRP3 SELENOS UGP2 TPM4 EHD1 IMP3 TES RAP1A ASF1A MKI67 USP48 MAPRE1 C5AR1 SLC75A1 TMEM109 CAPZA2 S100A11 GCC2 BIK PPP1R15A MZT2A AGTRAP ADSS2 PRF1 RASSF4 SPCS1 MAPKAPK3 CD40LG CXCR6 UHRF2 RAB35 REL UBE2F TOB2 MIB2 MARCKSL1 SRRT SRSF1 CAMLG ZBED11 ZNF148 RGCC VPS37B RSBN1L RPS4X MOB4 UTRN TBCD CDS2 KIAA0232 VASP PIK3IP1 ETV6 STAT5A RPL38 NMB TMEM179B INPP1 ZEB1 IGFBP4 SDF2L1 CSGALNACT1 MT-ATP6 CALM2 C1orf21 TSPYL2 MCTP2 KIF13B PPP3CC BRK1 SERPINE2 TLE3 SPCS2 KCTD20 BICDL1 SERPINA1 P2RY8 NDUFV2 VPS28 SLC25A5 AKIP1 TGFBR2 C11orf21 PARP1 ELOVL5 TMEM140 ANKRD10 TYROBP TERF1 CCL4 RAB27A SETD7 HSD17B11 ANKRD12 RELA ARF1 MINDY2 RPA3 IRF8 AKAP13 EIF3E ARPC3 ATP6V1G1 CTLA4 PLEKHF1 SUPT3H YWHAE RAB7A FAAH2 GRAMD4 UXS1 NHP2 ITM2A FAM110A CXCR4 RIPK2 GOLGA7 HLA-DQB1 LSP1 OAT AGPAT4 CLEC7A TWF2 EZR RNF141 RPL6 HLTF LUC7L2 CD47 PYCARD MYO1G CXCL2 ZC3H6 AIF1 HDDC2 SOCS1 TUBB4B STN1 ARL3 DGKA BAG3 CYTIP LIMS1 ELP5 CDC25B FAM53C CAPN2 MAP3K1 LDLRAD4 ASCC3 PIM3 CXCR3 TGFBR3 ARHGAP10 AP3S1 KLHL42 PRDX2 GTPBP8 DTHD1 RACK1 NFAT5 PTPN1 ARGLU1 CGRRF1 PDCL3 BACH1 TNFAIP8 HLA-DRB1 CYTH3 SNX10 PHLDA1 TMEM154 CHST11 PLEKHA2 ERH PFN1 PSMB10 CD96 IDH2 YIF1A SP100 RPS5 SNX9 PRDX6 NPDC1 PSME1 SKP1 RFTN1 C5orf24 ABCF1 PRRC2C TUBA1A CENPF BACC1 SRP14 MAD1L1 TIAM1 ARSA STIP1 RHOF ITGB1 PLP2 SF3B1 ISCA1 TRAT1 THAP2 MYL12B GBP2 EIF5 MS4A6A IFNGR1 DGKD MBP S100PBP RPL36AL COX6C ACTR3 PTGER4 POP5 ZBTB46 CXCL16 LY96 LAMTOR4 GBP5 NDUFAB1 SCML4 CD63 MS4A7 RASA2 LTB VAMP5 RGS16 HELLS TRA2B LAYN CLK1 MITD1 TIMP1 PLEKHJ1 DKK3 ENTPD1 SHISA5 LSM4 PON2 N4BP1 SLC10A3 CPD COX20 FANK1 PDXK IFIT2 ATP5F1A LMAN1 RPS4Y1 TTC38 NAMPT MIEN1 MDM4 BLOC1S2 DAPP1 ATP1B3 VPS13C BLM MAFF CHMP2A MACF1 IST1 SASH3 PTPRCAP RPL4 DPP7 TMTC2 HERPUD1 DUSP16 PPP3CA PECAM1 RGS14 LANCL2 TRAF3 HLA-DQA2 HLA-A NPM1 STK38 KCNAB2 SUMO2 STX11 HGSNAT SMARCAD1 BNIP3L RASSF1 RNF115 MAGOH PPP4C SRSF5 PNKD SYTL2 SLFN12L MT1F PTPRE TRMT6 CDK14 PDK4 METRNL UBL5 TPST2 IKZF4 CEBPZ YWHAH KPNB1 XAF1 PASK SSR4 NSG1 PCED1B CD3E RPS28 REX1BD FTL RASA3 HSPA5 CD84 FKBP11 RNF126 PTPN4 DCP2 NCDN NOP53 CSNK1D MAP1LC3B HLA-F STING1 ETNK1 PCID2 GRPEL1 PDIA3 EIF3J BTG3 GFOD1 EVI2A ALOX5AP SNX17 RPS19 CD55 GCHFR ITGB7 KLF6 TNFSF4 MTCH1 DDX5 GSTK1 PQBP1 RORA NTRK2 AKIRIN2 PGAP1 HABP4 MYLIP STK17B DCXR USP15 PLK2 ZNF428 RPLP0 CLTA PVALB ABI3 STAM NLRP6 SMARCE1 RBBP4 CD99 C9orf78 SLC25A46 RELB C11orf58 ACAP2 SRP9 ARPC1B PPA1 RPL11 CENPE CTSW GABARAP RPL3 FOS TOP2A SLC25A11 CHST12 ZBED2 TRABD CNBP PET100 COX6B1 RPS7 GLA RALGAPA1 TBC1D4 SECISBP2L JUN CHCHD2 TASOR MAZ SINHCAF DYNC1LI2 EEF1B2 SMCHD1 ARHGAP25 MALT1 ARHGAP30 CKAP2L CEP120 SEC11C RAB11B ZNF267 CD177 IFI27L2 EIF3L TOMM7 SRGN KHDRBS1 CD79B SMDT1 UBE2D3 ITGAL PPP1R15B TAF15 SERTAD3 SLF1 BCL2A1 TMEM134 GIMAP7 CFL1 BZW1 GRSF1 ATP1A1 CAMK1
Column: crc-22-0514-s05.xlsx-supp_table_s5-Unnamed_7
Caption: canonical marker genes, DEGs, and different gene module scores (ref. 52; Supplementary Fig. S13A; **Supplementary Table S5**)  Supplementary Table S5 shows the canonical marker genes, differentially expressed genes (DEGs), and gene modules scores used to annotate the T-cell UMAP clusters  Click here for additional data file

Paper: PMC10361538
